Paper: PMC12747902
Gene lists read by software from the paper's tables and supplementary files (Rummagene). Names were converted to human gene symbols, whatever the organism studied; row order is not kept.

Column: fimmu-16-1725218.nxml-Table_1-Gene
Genes (6): STING1, IFNB1, IRF3, TREX1, CXCL10, PRMT1
